Paper: PMC9358028
Gene lists read by software from the paper's tables and supplementary files (Rummagene). Names were converted to human gene symbols, whatever the organism studied; row order is not kept.

Column: fphar-13-881078.nxml--Primer
Caption: Green detection chemistry with the resulting cDNAs. The primers sequences used were shown in **Table 1**  Amplified gene primersLXRABCG1ABCA1SR-BICD36LDLRABCG5ABCG8SCD-1ACCFASSREBP-1cCYP7A1NF-κBIL-1βiNOSCOX2β-actin
Genes (10): SCARB1 ABCG5 ABCA1 ABCG8 MT-CO2 LDLR ABCG1 FAS CD36 CYP7A1
